Source: Rummagene, which extracts columns of genes from supplementary tables. Genes are given as human symbols even where the study used another organism, and not in the table's order.

Genes (22): ABCB7, ABCC1, ACE, AREG, ATF3, F2RL1, FOSB, GFPT2, IL33, IRS2, NR4A1, NR4A2, NR4A3, SLC12A9, SLC17A5, SLC2A1, SLC2A3, SLC35B2, SLC35F6, SLC67A1, SLC7A1, SOX9
Column: DataSheet_1.docx-0-Unnamed_0
Caption: the data were normalized against β-actin as the control. PCR primers are listed in **Table S1**  Click here for additional data file

Paper: PMC8645902
